Paper: PMC11055960
Gene lists read by software from the paper's tables and supplementary files (Rummagene). Names were converted to human gene symbols, whatever the organism studied; row order is not kept.

Column: table_s3_revised_ziae025.xlsx-DP_OMSW-Unnamed_2
Genes (151): GLI2, FHL2, FOXA2, ZNF43, HEXIM1, SMAD3, NOTCH4, BRMS1, PAX3, ELK1, ZNF431, DTX1, KLF11, CREB1, RUNX2, TP73, EZH2, EPAS1, FOXO3, HOXB5, CNOT7, DUX4, NOSTRIN, TEAD4, ZNF217, SOX17, SF1, TWIST1, ATN1, RB1, GLI3, HOXC8, PDX1, TRIM28, NOTCH2, TAF4B, SOX3, ZBTB48, SP1, HOXB13, MRTFB, HDAC1, GMNN, TCF4, FOXF2, SMAD1, ETV5, FOXF1, SIRT1, VDR, NKX2-3, HOXD4, MYF6, SIN3A, NOTCH1, PPP1R13L, ARID1A, IRF4, CCNT1, RUNX1, HDAC2, H2AX, TP63, BHLHE40, HOXB4, SSRP1, KLF4, NEUROG1, ZNF429, HEY2, HIC1, HIF1A, SP3, MAX, RUNX3, AIP, TEAD3, HOXA4, MSX2, ZNF100, ZNF91, LHX2, CCND1, E2F3, ZNF254, TBXT, MEF2D, NFATC4, MYOCD, MEF2A, HMGA1, HTT, TRIM24, DNAJB6, ARNT, TEAD2, SOX11, IRF8, PITX2, FOXO4, MYOD1, CEBPB, MECOM, UBE2K, SCX, TP53, ID2, TCF7L2, MNT, HNF1B, PBX2, ETS1, MYCN, USF1, STAT5A, HOXA11, SRF, CBFB, RBPJ, NFATC1, NKX2-5, SMARCD3, MITF, SIX5, GATA6, SOX1, TEAD1, HDAC4, SOX2, GLI1, SUPT16H, BCL6, CTNNB1, GATA4, JUN, SMARCA4, TAF4, MRTFA, ESRRA, HOXA10, CBX5, NFAT5, ZNF85, STAT3, HLX, SPDEF, JUNB, VHL, MYC, NFKBIA, SOX7

Column: table_s3_revised_ziae025.xlsx-PFI_OMSW-Unnamed_2
Genes (120): YBX1, HOXC6, ETV3, SMAD4, BTG2, VDR, ATF3, EZH2, STAT1, MAFB, PRDM1, FOXM1, CEBPA, SOX2, SPI1, NRF1, POU5F1, COPS5, RBPJ, NFE2L2, RELA, SMAD7, E2F8, SCX, HOXA9, RRP1B, FOSL2, E2F2, E2F5, HDAC1, GLI1, PRRX2, CTNNB1, FOXO1, KLF11, JUNB, ISX, STAT3, MYF6, TCL1A, PAX3, TRPS1, YY1, CITED2, STAT6, TCF3, HOXC8, NUPR1, ACTN4, PPARGC1A, SIRT1, SMARCB1, KLF4, SP1, SMARCA4, CUX1, CEBPB, ETS2, MESP2, TP63, RB1, PTTG1, SNAI1, PA2G4, FOS, GATA2, LHX1, FOSL1, RBL1, E2F1, GPS2, MYB, MYOD1, FOXP3, TBX2, CDKN2A, HMGB2, E2F3, WT1, MDM2, MTA1, HDAC2, MTF1, E2F4, YAP1, GFI1, GATA1, ARRB1, ZNF281, FOXC2, MED1, ZNF410, NOTCH1, JUN, ZNF384, SIX2, E2F6, ERG, GATA4, TP73, TWIST1, MITF, BRCA1, ELK3, SMAD3, JUND, EHF, GATA6, FOSB, EP300, TCF20, TAL1, KDM3A, CREB1, TP53, HOXA10, ZBTB17, NFKBIA, MYC, CCND1
